Paper: PMC10105958 (part 1 of 2)
Gene lists read by software from the paper's tables and supplementary files (Rummagene). Names were converted to human gene symbols, whatever the organism studied; row order is not kept.

Column: 12931_2023_2417_MOESM2_ESM.docx-0-Target_genes
Caption: RNA-targeting candidate genes or Negative control (NC) siRNA (Sigma) into adherent cells using Lipofectamine **2**  Additional file 2: Table S1. The target sequences of siRNAs
Genes (6): AURKA, BORA, CHEK1, EIF2AK1, FRK, HKDC1

Column: 12931_2023_2417_MOESM1_ESM.xlsx-A549KOvsA549_deg_all-gene_id
Caption: To further investigate the molecular mechanisms of CKMT**1**  Additional file 1. The genome-wide transcriptome analysis using RNA-Seq in CKMT1 knockout or knockdown A549 cells. A549KO, CKMT1 knockout A549 cells; A549KD, CKMT1 knockdown A549 cells
Genes (1766): A1CF, A4GALT, A4GNT, AAAS, ABAT, ABCA1, ABCA7, ABCB1, ABCB6, ABCC12, ABCD1, ABCG1, ABCG4, ABHD8, ABLIM2, ABLIM3, ABTB1, ACAT2, ACBD4, ACHE, ACSM4, ACTBL2, ACVRL1, ADA, ADAM19, ADAMTS15, ADAMTS16, ADAMTS7, ADAMTS9, ADAMTSL4, ADAP2, ADCYAP1R1, ADGRA2, ADGRB1, ADGRB2, ADGRD2, ADGRE1, ADGRE2, ADGRF4, ADGRG1, ADGRG3, ADM5, ADRB1, ADRB2, ADSS1, AFG1L, AGAP2, AGFG2, AGMAT, AHNAK2, AK1, AKR1B1, ALDH16A1, ALDH1A1, ALDH3A1, ALG14, ALOX5, ALOX5AP, ALOXE3, ALPK2, ALYREF, AMH, AMOT, AMPD3, AMY2B, ANAPC15, ANGPTL4, ANK1, ANK2, ANKFN1, ANKRA2, ANKRD2, ANKRD24, ANKRD30A, ANKRD34A, ANKRD46, ANKZF1, ANLN, ANO7, ANTXR2, ANTXRL, ANXA10, ANXA13, AOX1, AP1M2, AP4S1, APLN, APOBEC3B, APOD, APOL3, APOLD1, AQP1, AQP3, AQP7, ARC, ARHGAP11A, ARHGDIB, ARHGEF39, ARHGEF4, ARL14EPL, ARL17B, ARL4D, ARMC6, ARMH1, ARRDC1, ARRDC4, ARSA, ARSB, ARSG, ARSI, ARTN, ARVCF, ASB2, ASB4, ASF1B, ASGR1, ASIC2, ASMTL, ASPM, ASRGL1, ATAD2, ATAD5, ATF5, ATG2A, ATG9B, ATOH7, ATOH8, ATOSA, ATOSB, ATP1B1, ATP2A3, ATP2B4, ATP6V0D2, ATRX, AUNIP, AURKA, AURKB, AVEN, AZIN2, B3GNT7, BACH1, BAIAP3, BATF2, BBC3, BBS12, BCL6, BDH2, BDKRB1, BDKRB2, BEND3, BEX2, BEX4, BICDL1, BIK, BIRC3, BIRC5, BLM, BMAL1, BMF, BMP4, BMP5, BRCA1, BRCA2, BRIP1, BRPF3, BRSK1, BST2, BTBD6, BTBD8, BTG1, BTN2A2, BTN3A1, BTN3A3, BUB1, BUB1B, BYSL, C11orf96, C12orf76, C14orf132, C19orf33, C1QTNF1, C1orf116, C1orf226, C21orf58, C5, C5AR2, C6orf52, C8orf74, CA4, CACNA1A, CACNA1D, CACNA1G, CACNA1H, CACNA2D1, CACNG7, CADM1, CALB2, CALCOCO1, CALHM3, CALML4, CALY, CAMK2B, CAND2, CAPN5, CARD14, CASKIN1, CASP10, CASP4, CATSPER1, CAVIN2, CBFA2T3, CCBE1, CCDC121, CCDC126, CCDC136, CCDC138, CCDC169, CCDC170, CCDC171, CCDC18, CCDC184, CCDC68, CCDC69, CCDC88B, CCK, CCL20, CCL24, CCL26, CCL5, CCM2L, CCN3, CCNA2, CCNB1, CCNB2, CCND2, CCND3, CCNE2, CCNF, CCNG2, CCNI2, CCNO, CD163L1, CD22, CD274, CD37, CD47, CD82, CDA, CDC20, CDC25A, CDC25C, CDC42BPG, CDC42EP3, CDC45, CDC6, CDCA3, CDCA4, CDCA5, CDCA8, CDCP1, CDH19, CDH2, CDH4, CDHR4, CDK1, CDK18, CDK5R2, CDKAL1, CDKN1A, CDKN1C, CDKN2C, CDKN3, CDNF, CDS1, CDT1, CDYL2, CEACAM1, CEACAM5, CEACAM6, CELF4, CELF5, CEMIP, CEND1, CENPA, CENPE, CENPF, CENPI, CENPK, CENPM, CENPN, CENPO, CENPU, CENPVL3, CENPW, CEP128, CEP15, CEP55, CEP85, CERCAM, CES1, CFB, CFHR3, CGB8, CHAC1, CHAF1A, CHEK1, CHL1, CHPF, CHRAC1, CHRNA4, CHRNA9, CHRNB4, CHST1, CHST2, CHST6, CHST7, CHSY3, CIP2A, CIT, CITED2, CKAP2L, CKB, CKS1B, CKS2, CLCF1, CLDN2, CLDN4, CLIC3, CLIP2, CLMP, CLN6, CLSPN, CLTRN, CNKSR1, CNTNAP2, COBL, COL12A1, COL13A1, COL17A1, COL1A1, COL26A1, COL5A1, COL6A1, COL6A2, COMMD4, COQ7, CORO1A, CORO2A, CORO2B, CORO6, COX6B2, COXFA4L3, CPA4, CPAMD8, CPLX1, CPLX2, CPM, CPNE5, CPQ, CPS1, CPSF7, CRACDL, CREB3L1, CREB3L2, CREB3L3, CREBBP, CREBRF, CREG2, CRISPLD1, CRISPLD2, CRTAC1, CRTC1, CSDC2, CSF2, CSF2RA, CSF3, CSPG5, CST1, CTPS1, CTSS, CXCL5, CXCL8, CXCR2, CXCR4, CXorf38, CXorf58, CYB5R2, CYBRD1, CYGB, CYP1A1, CYP20A1, CYP26A1, CYP2F1, CYP3A5, CYP4F2, CYS1, CYSRT1, DAAM1, DACT3, DAGLB, DAW1, DBF4B, DBP, DCDC2, DDAH1, DDC, DDIAS, DDX1, DDX39A, DEDD2, DENND2C, DEPDC1, DEPDC1B, DEPP1, DGAT2, DGCR6, DGKA, DGKG, DHFR, DHPS, DHRS13, DHRS9, DHX58, DIAPH3, DKC1, DKK3, DLG2, DLGAP5, DLL1, DLL4, DMC1, DMD, DMRTA1, DNA2, DNAH7, DNAJB5, DNAJC12, DNAJC15, DNAJC9, DNMT1, DOC2B, DOCK4, DOCK8, DOHH, DOK3, DPYSL3, DRAXIN, DRC1, DRC10, DRC8, DSCC1, DSE, DSEL, DTL, DTX1, DTYMK, DUS3L, DUSP4, DUT, E2F1, E2F2, E2F7, E2F8, EARS2, EBF4, EBI3, ECM1, EDN1, EDN2, EEIG1, EFCAB11, EFCC1, EFEMP1, EFEMP2, EFHB, EFHD1, EFNA3, EFNB1, EFNB3, EFR3B, EGLN2, EHD3, EIF3CL, EIF5, EIF5A, ELFN1, ELL2, ELMOD1, ELOVL2, ELOVL3, ELOVL4, EMB, EME1, EML2, EML5, EMP1, ENOSF1, ENPP4, EOMES, EPC2, EPHB3, EPOR, EPPK1, ERBB3, ERC2, ERCC6L, ERH, ESCO2, ESPL1, EVI5L, EXO1, EXOSC8, EXOSC9, EXPH5, EZH2, F11R, F5, FA2H, FADS2, FAIM, FAM111B, FAM117A, FAM131B, FAM171A2, FAM171B, FAM20A, FAM221A, FAM234B, FAM241A, FAM43A, FAM43B, FAM76B, FANCA, FANCB, FANCD2, FANCI, FAT3, FBN1, FBXL16, FBXL20, FBXO2, FBXO32, FBXO43, FBXO5, FBXW10, FCGBP, FEN1, FERRY3, FEZ1, FGA, FGB, FGD4, FGF13, FGF19, FGFBP1, FGG, FHIP1A, FHL1, FIGNL1, FILIP1, FIRRM, FKBP11, FKRP, FNDC11, FNDC4, FOSB, FOXD3, FOXL1, FOXL2, FOXM1, FOXN3, FOXO1, FOXO4, FRAT1, FRMD3, FRRS1L, FST, FSTL5, FUS, FUT1, FYN, G0S2, GABPB1, GABPB2, GABRB3, GABRD, GAD1, GALNT12, GALNT16, GALNT9, GALR2, GAR1, GAS2L3, GATA5, GATA6, GBP2, GBP3, GCLC, GCNT3, GCOM1, GDA, GDPD1, GDPD5, GEN1, GFI1, GFPT2, GINS1, GINS2, GINS3, GINS4, GIPR, GJA3, GJB2, GJB3, GK, GLIPR1, GLIPR2, GLRB, GM2A, GMDS, GMNN, GNB3, GNG13, GNG2, GNG3, GNRH1, GOLGA7B, GOLT1A, GPC2, GPC6, GPR153, GPR155, GPR162, GPR176, GPR35, GPR75, GPR87, GPRC5A, GREB1, GREM1, GRHL1, GRID2IP, GRIN2B, GRIN3B, GRIP1, GRIP2, GRK4, GRK5, GRM4, GRWD1, GSDMB, GTSE1, GUCY1A2, GUCY2D, H1-2, H2AC20, H2AX, H2AZ1, HAND1, HAP1, HAPLN2, HAPLN3, HASPIN, HAT1, HAUS5, HAUS7, HAVCR2, HBEGF, HBP1, HBQ1, HCAR2, HCAR3, HCN4, HDAC4, HDAC5, HDAC9, HECA, HEG1, HELLS, HELZ2, HERC3, HES2, HES7, HGD, HHIPL1, HIC1, HID1, HIGD1B, HIRIP3, HJURP, HK1, HK2, HLA-A, HLA-B, HLA-C, HLA-DMB, HLA-E, HLA-F, HLF, HMCN2, HMGB1, HMGB2, HMGN2, HMMR, HMX1, HNF1A, HNF4G, HNRNPA2B1, HNRNPAB, HNRNPH1, HNRNPL, HPCAL1, HPCAL4, HPDL, HRCT1, HRH1, HS3ST6, HSD11B1L, HSD17B14, HSPB8, HUNK, HYLS1, IBA57, ICAM1, ICAM2, ICAM5, ID2, ID4, IER5L, IFFO1, IFI16, IFI27, IFI44, IFI6, IFIH1, IFIT1, IFIT2, IFIT3, IFITM10, IGDCC4, IGFL2, IGSF8, IL10RA, IL17RE, IL1A, IL1B, IL31RA, IL33R, IL4I1, IL6, INCENP, INHA, INHBA, INSL3, INSL4, INSYN2A, INSYN2B, INTS9, IPO4, IQGAP2, IQGAP3, IRF7, IRX4, ISG15, ISM2, ITFG2, ITGA2, ITGA3, ITGA5, ITGAX, ITGB3BP, ITPKA, JAK3, JCAD, JMY, JPH1, KCNAB3, KCNC3, KCNH2, KCNJ11, KCNJ14, KCNJ16, KCNJ4, KCNK6, KCNMB4, KCNN3, KCNN4, KCNQ3, KCNQ5, KCNS3, KCTD15, KCTD19, KDM7A, KDM8, KEAP1, KHSRP, KIAA0513, KIAA1755, KIF11, KIF14, KIF15, KIF18A, KIF18B, KIF20A, KIF20B, KIF22, KIF23, KIF24, KIF2C, KIF4A, KIFC1, KIRREL2, KITLG, KLF10, KLF15, KLF9, KLHL24, KLHL29, KLHL30, KLHL35, KLRG2, KNDC1, KNL1, KNTC1, KPNA2, KPNA7, KPTN, KRT12, KRT15, KRT19, KRT20, KRT23, KRT32, KRT34, KRT4, KRTAP1-5, KRTAP2-3, KRTAP3-1, KRTAP4-4, L1CAM, LACC1, LAMB2, LAMB3, LAMC2, LANCL2, LAPTM5, LARGE1, LAYN, LBR, LCN2, LDAF1, LDHD, LFNG, LGALS3, LGALS3BP, LGI3, LHB, LHFPL4, LHX6, LHX8, LHX9, LIG1, LIMA1, LIN28B, LIPH, LIPT2, LMCD1, LMNB1, LMNB2, LMO2, LMO3, LMTK1, LOC102723713, LOC102724560, LOC389831, LOXL4, LPAR5, LPAR6, LPCAT2, LPXN, LRATD1, LRP1, LRRC10B, LRRC32, LRRC4B, LRRC56, LRRC73, LSAMP, LSM3, LTBP2, LUC7L2, LY6D, LYG2, LYNX1, LYNX1-SLURP2, LYPD3, LYPD6, LYST, LZTS3, MAD2L1, MAFA, MAGEB2, MAGEB6, MAGEC2, MAGOH, MAGOHB, MAMDC4, MAMSTR, MANBA, MANEA, MAOA, MAP10, MAP2, MAP7D2, MAPK8IP1, MAPRE3, MAPT, MARCHF2, MARCHF3, MARCHF9, MARK4, MASP2, MAST1, MAST3, MAST4, MCM10, MCM2, MCM3, MCM4, MCM5, MCM6, MCM7, MEAK7, MED27, MEGF6, MELK, MEPCE, MESP2, METRNL, METTL1, METTL27, MFGE8, MGAT4A, MICAL1, MILR1, MIMS2, MINAR1, MISP3, MKI67, MLXIPL, MMAB, MMP1, MMP2, MMP24, MMP28, MMP7, MMP9, MN1, MND1, MNS1, MOXD1, MPHOSPH6, MPP3, MPV17L, MPZL3, MR1, MROH6, MROH8, MRPL1, MRPL48, MRPL51, MRPL54, MRTO4, MSLN, MSRA, MT2A, MTBP, MTERF4, MTFP1, MTFR2, MTSS1, MTURN, MTUS1, MUC3A, MUC5B, MXD1, MXD4, MYBL2, MYCBPAP, MYCL, MYH15, MYL5, MYLK2, MYO18B, MYOM3, MYORG, MYPN, MYZAP, NABP1, NALF1, NANOS1, NAP1L3, NAPRT, NASP, NAT16, NATD1, NBR1, NCAPD2, NCAPG, NCAPG2, NCAPH, NCAPH2, NCF1, NCKAP5, NCOA5, NDC80, NDRG4, NDUFA9, NEBL, NECTIN4, NEFL, NEIL3, NEK2, NELFCD, NEURL1, NEURL3, NFE2L3, NFKBIL1, NGEF, NGFR, NHSL2, NID1, NID2, NIM1K, NIPAL1, NIPAL3, NKX1-2, NKX2-3, NKX2-8, NKX3-1, NLGN4Y, NLRC5, NLRP1, NMNAT2, NMRK1, NNMT, NNT, NOP56, NOS1, NOS1AP, NOVA2, NPAS1, NPHS1, NPL, NPNT, NPR1, NPTXR, NPY1R, NR1D1, NR4A1, NR5A2, NRBP2, NRDE2, NRF1, NRG2, NRIP3, NRTN, NRXN2, NRXN3, NSD2, NSG1, NSMF, NSUN7, NT5DC2, NTN1, NTN5, NTRK1, NTRK3, NTS, NTSR1, NUDT1, NUDT15, NUDT18, NUF2, NUP107, NUP35, NUSAP1, NXPH3, NYAP1, NYNRIN, OASL, OCEL1, ODC1, OIP5, OLR1, OPRL1, OR1J1, OR51B5, ORAI3, ORC1, ORC6, OSCAR, OSGIN1, OTOP2, OTUB2, OTULINL, OVOL3, OXTR, P3H2, PABIR3, PACSIN1, PAOX, PAQR8, PARD3B, PARP10, PARPBP, PAX6, PBDC1, PBK, PBX4, PBXIP1, PCDH1, PCDH7, PCDH9, PCDHA5, PCDHB6, PCED1B, PCF11, PCLAF, PCMTD1, PCSK1N, PCSK4, PCSK5, PDCD1LG2, PDE2A, PDE3A, PDE3B, PDE4D, PDE7B, PDP1, PDZD7, PELI2, PER3, PFAS, PGF, PGK1, PGM2L1, PGPEP1, PHETA1, PHEX, PHF19, PHLDB2, PHOSPHO1, PHYHIP, PHYHIPL, PID1, PIEZO2, PIF1, PIGW, PIGZ, PIK3C2B, PIK3IP1, PILRB, PIMREG, PINK1, PITPNC1, PITX3, PKMYT1, PLA2G7, PLAG1, PLAT, PLAUR, PLBD1, PLCD1, PLCXD2, PLD5, PLEK2, PLEKHG5, PLEKHO2, PLK1, PLK4, PLLP, PLSCR4, PLXNA2, PLXNA3, PLXNA4, PLXNB3, PMF1, PNMA8A, POC1A, PODXL, POLA1, POLD1, POLE, POLE2, POLQ, POLR1G, POLR3B, POP1, PORCN, POU2F3, POU3F1, POU5F1, PPARA, PPARGC1A, PPFIA4, PPIH, PPM1J, PPM1K, PPP1R16B, PPP1R3C, PPP2R5B, PRAF2, PRC1, PRDM5, PRDM8, PRIM1, PRIMA1, PRKCB, PRKCG, PRKD2, PRLR, PRMT1, PRODH2, PROSER2, PRPF3, PRPH, PRR11, PRR15, PRR20G, PRR22, PRR36, PRRT2, PRRT4, PRSS3, PRSS56, PRTFDC1, PRTN3, PRX, PSG4, PSMC3IP, PSRC1, PTAFR, PTGER2, PTGES, PTGIR, PTK2B, PTK6, PTPRD, PTPRG, PTPRH, PTPRR, PTPRU, PTTG1, PTX3, PURG, PXDN, PYCARD, PYROXD1, QPRT, QSOX1, QTMAN, RAB11FIP4, RAB26, RAB27B, RAB29, RAB30, RAB31, RAB37, RAB3A, RAB3B, RAB3D, RAB6B, RAC2, RACGAP1, RAD51AP1, RAD54L, RADX, RAE1, RAET1E, RAET1G, RAET1L, RALGPS2, RANBP1, RAPGEF3, RASAL1, RASGEF1A, RASGRP2, RASSF10, RASSF4, RAVER1, RBL1, RBM14, RBMX, RECQL4, REEP2, REEP6, REPS2, RERG, RET, RFC2, RFC3, RFC4, RFC5, RGL3, RGPD5, RGPD6, RGS16, RGS9, RGS9BP, RHOD, RIGI, RIPK1, RNASET2, RND1, RND2, RNF122, RNF125, RNF128, RNF144B, RNF152, RNF19B, RNF212, RNF43, ROBO1, RPL22L1, RPL39L, RRAD, RRAGD, RRM1, RRM2, RRP1, RRP15, RSPH3, RTKN2, RTL5, RTN2, RTN4RL1, RTN4RL2, S100P, S1PR3, SAA1, SAA2, SACK1D, SAGE1, SAMD10, SAMD11, SAMD14, SAMD5, SAMD9, SAMD9L, SAPCD2, SASS6, SAT1, SAXO3, SAXO5, SAYSD1, SBK1, SBSN, SCD5, SCFD2, SCGB2B2, SCHIP1, SCN1B, SDK1, SELENBP1, SEMA3F, SEMA4A, SEMA7A, SEPTIN4, SERINC2, SERINC5, SERPINB1, SERPINB7, SERPINE1, SERPINE2, SETMAR, SF1, SFPQ, SFR1, SFRP1, SGCD, SGK1, SGO1, SGO2, SGPP2, SH2D1B, SH2D3C, SH3BGRL2, SH3BP2, SH3PXD2A, SH3RF3, SHANK1, SHC2, SHCBP1, SHF, SHFL, SHISA4, SHISA8, SHOX2, SHROOM2, SIAE, SIK1, SIPA1, SIRPB2, SIRT4, SIVA1, SIX4, SKA1, SKA2, SKA3, SKIDA1, SLAMF7, SLC16A2, SLC16A3, SLC16A4, SLC16A6, SLC16A9, SLC17A3, SLC17A5, SLC17A7, SLC1A1, SLC22A1, SLC22A17, SLC22A3, SLC22A31, SLC23A1, SLC25A13, SLC25A21, SLC25A27, SLC27A1, SLC2A12, SLC2A3, SLC2A4, SLC33A2, SLC35E4, SLC39A8, SLC40A1, SLC45A4, SLC46A3, SLC4A11, SLC4A2, SLC4A9, SLC52A3, SLC5A5, SLC6A12, SLC6A8, SLC7A11, SLC7A7, SLC8A2, SLC8B1, SLC9A3, SLC9A7, SLCO5A1, SLFN5, SLITRK5, SMC1A, SMC2, SMC4, SMIM10L2A, SMIM10L2B, SMIM14, SMIM29, SMPD1, SMTNL1, SMTNL2, SNAI1, SNAI2, SNAI3, SNPH, SNRNP25, SNRNP70, SNRPD1, SNRPE, SOCS1, SORCS2, SOWAHD, SOX15, SOX2, SOX8, SP100, SP110, SPAG4, SPAG5, SPANXB1, SPANXC, SPARC, SPATA17, SPATA18, SPC24, SPC25, SPDYE3, SPEG, SPHK1, SPINT1, SPNS1, SPOCD1, SPRED3, SPRY3, SRCIN1, SRGAP3, SRPX, SRRT, SRSF1, SRSF2, SRSF3, SRSF6, SRSF7, SSRP1, ST6GAL1, ST6GAL2, ST6GALNAC4, STAG1, STAT2, STC1, STIL, STING1, STMN1, STN1, SULF2, SULT1C2, SULT2B1, SUSD4, SUSD6, SUV39H1, SVEP1, SYNDIG1, SYNE2, SYNE3, SYNGR3, SYP, SYT1, SYT13, SYTL2, TACC3, TAF11L11, TAF11L12, TAF9B, TBC1D2, TBX6, TC2N, TCAF2, TCEAL3, TCEAL8, TCF19, TCHH, TCHP, TCN1, TCOF1, TCP11L2, TDG, TELO2, TENM3, TENT5C, TERT, TET3, TFF1, TGFA, TGM1, TGM2, THEMIS2, THRB, THSD7A, TICRR, TIMCC, TIMELESS, TIMP2, TIMP3, TINCR, TIPARP, TIPE3, TIPIN, TK1, TLCD2, TLR3, TM4SF20, TM4SF4, TM7SF2, TMC8, TMCC3, TMEM102, TMEM130, TMEM139, TMEM150A, TMEM151A, TMEM158, TMEM171, TMEM184A, TMEM221, TMEM229B, TMEM255A, TMEM255B, TMEM38A, TMEM40, TMEM52, TMEM59L, TMEM63B, TMEM63C, TMEM74B, TMEM86A, TMEM86B, TMEM8B, TMEM92, TMEM98, TMOD1, TMPO, TMPRSS7, TNFAIP6, TNFRSF13C, TNFRSF1B, TNFRSF25, TNFRSF9, TNS4, TOE1, TONSL, TOP2A, TOX2, TOX3, TP53, TP53INP1, TP53INP2, TP53TG3, TP53TG3D, TPBG, TPPP, TPPP3, TPRG1L, TPX2, TRA2A, TRA2B, TRABD2A, TRAIP, TRANK1, TRIM22, TRIM54, TRIM59, TRIM62, TRIM67, TRIP13, TRMO, TRMT61A, TRO, TROAP, TRPA1, TRPC6, TRPV2, TSC22D1, TSPAN1, TSPAN10, TSPAN18, TSPAN2, TSPAN5, TSPAN7, TTC39B, TTK, TTYH2, TUBA1A, TUBA1B, TUBB4B, TXNIP, TYMS, U2AF1, U2AF2, UBE2C, UBE2H, UBE2L6, UBE2QL1, UBE2S, UBE2T, UBTF, UCP3, UFSP1, UGT1A9, UHRF1, ULBP2, UNC5B, UNG, USH1C, USH1G, USP1, USP20, UTF1, UTP20, VANGL2, VAT1, VDR, VIL1, VIPR1, VMAC, VNN1, VPREB3, VRK1, VSTM2L, WDHD1, WDR4, WDR43, WDR62, WDR76, WHRN, WIPF3, WIPI1, WNT11, WNT4, WNT9A, WWOX, WWP2, XAGE1A, XDH, XG, XRCC2, XRCC3, XYLT1, YJEFN3, YJU2, YPEL1, YPEL2, YPEL3, ZBTB1, ZBTB12, ZBTB2, ZBTB42, ZC4H2, ZCCHC18, ZCCHC24, ZDHHC11B, ZDHHC22, ZFHX2, ZFP92, ZFX, ZFY, ZFYVE1, ZHX3, ZMIZ2, ZNF124, ZNF160, ZNF180, ZNF22, ZNF235, ZNF277, ZNF284, ZNF367, ZNF420, ZNF467, ZNF511, ZNF544, ZNF568, ZNF585A, ZNF585B, ZNF649, ZNF697, ZNF717, ZNF718, ZNF738, ZNF76, ZNF774, ZNF784, ZNF829, ZNF841, ZNF843, ZNF850, ZNF880, ZNF91, ZNRF3, ZSCAN18, ZWILCH, ZWINT

Column: 12931_2023_2417_MOESM1_ESM.xlsx-A549KOvsA549_deg_all-gene_name
Genes (1759): A1CF, A4GALT, A4GNT, AAAS, ABAT, ABCA1, ABCA7, ABCB1, ABCB6, ABCC12, ABCD1, ABCG1, ABCG4, ABHD8, ABLIM2, ABLIM3, ABTB1, ACAT2, ACBD4, ACHE, ACSM4, ACTBL2, ACVRL1, ADA, ADAM19, ADAMTS15, ADAMTS16, ADAMTS7, ADAMTS9, ADAMTSL4, ADAP2, ADCYAP1R1, ADGRA2, ADGRB1, ADGRB2, ADGRD2, ADGRE1, ADGRE2, ADGRF4, ADGRG1, ADGRG3, ADM5, ADRB1, ADRB2, ADSS1, AFG1L, AGAP2, AGFG2, AGMAT, AHNAK2, AK1, AKR1B1, ALDH16A1, ALDH1A1, ALDH3A1, ALG14, ALOX5, ALOX5AP, ALOXE3, ALPK2, ALYREF, AMH, AMOT, AMPD3, AMY2B, ANAPC15, ANGPTL4, ANK1, ANK2, ANKFN1, ANKRA2, ANKRD2, ANKRD24, ANKRD30A, ANKRD34A, ANKRD46, ANKZF1, ANLN, ANO7, ANTXR2, ANTXRL, ANXA10, ANXA13, AOX1, AP1M2, AP4S1, APLN, APOBEC3B, APOD, APOL3, APOLD1, AQP1, AQP3, AQP7, ARC, ARHGAP11A, ARHGDIB, ARHGEF39, ARHGEF4, ARL14EPL, ARL17B, ARL4D, ARMC6, ARMH1, ARRDC1, ARRDC4, ARSA, ARSB, ARSG, ARSI, ARTN, ARVCF, ASB2, ASB4, ASF1B, ASGR1, ASIC2, ASMTL, ASPM, ASRGL1, ATAD2, ATAD5, ATF5, ATG2A, ATG9B, ATOH7, ATOH8, ATOSA, ATOSB, ATP1B1, ATP2A3, ATP2B4, ATP6V0D2, ATRX, AUNIP, AURKA, AURKB, AVEN, AZIN2, B3GNT7, BACH1, BAIAP3, BATF2, BBC3, BBS12, BCL6, BDH2, BDKRB1, BDKRB2, BEND3, BEX2, BEX4, BICDL1, BIK, BIRC3, BIRC5, BLM, BMAL1, BMF, BMP4, BMP5, BRCA1, BRCA2, BRIP1, BRPF3, BRSK1, BST2, BTBD6, BTBD8, BTG1, BTN2A2, BTN3A1, BTN3A3, BUB1, BUB1B, BYSL, C11orf96, C12orf76, C14orf132, C19orf33, C1QTNF1, C1orf116, C1orf226, C21orf58, C5, C5AR2, C6orf52, C8orf74, CA4, CACNA1A, CACNA1D, CACNA1G, CACNA1H, CACNA2D1, CACNG7, CADM1, CALB2, CALCOCO1, CALHM3, CALML4, CALY, CAMK2B, CAND2, CAPN5, CARD14, CASKIN1, CASP10, CASP4, CATSPER1, CAVIN2, CBFA2T3, CCBE1, CCDC121, CCDC126, CCDC136, CCDC138, CCDC169, CCDC170, CCDC171, CCDC18, CCDC184, CCDC68, CCDC69, CCDC88B, CCK, CCL20, CCL24, CCL26, CCL5, CCM2L, CCNA2, CCNB1, CCNB2, CCND2, CCND3, CCNE2, CCNF, CCNG2, CCNI2, CCNO, CD163L1, CD22, CD274, CD37, CD47, CD82, CDA, CDC20, CDC25A, CDC25C, CDC42BPG, CDC42EP3, CDC45, CDC6, CDCA3, CDCA4, CDCA5, CDCA8, CDCP1, CDH19, CDH2, CDH4, CDHR4, CDK1, CDK18, CDK5R2, CDKAL1, CDKN1A, CDKN1C, CDKN2C, CDKN3, CDNF, CDS1, CDT1, CDYL2, CEACAM1, CEACAM5, CEACAM6, CELF4, CELF5, CEMIP, CEND1, CENPA, CENPE, CENPF, CENPI, CENPK, CENPM, CENPN, CENPO, CENPU, CENPVL3, CENPW, CEP128, CEP15, CEP55, CEP85, CERCAM, CES1, CFB, CFHR3, CGB8, CHAC1, CHAF1A, CHEK1, CHL1, CHPF, CHRAC1, CHRNA4, CHRNA9, CHRNB4, CHST1, CHST2, CHST6, CHST7, CHSY3, CIP2A, CIT, CITED2, CKAP2L, CKB, CKS1B, CKS2, CLCF1, CLDN2, CLDN4, CLIC3, CLIP2, CLMP, CLN6, CLSPN, CLTRN, CNKSR1, CNTNAP2, COBL, COL12A1, COL13A1, COL17A1, COL1A1, COL26A1, COL5A1, COL6A1, COL6A2, COMMD4, COQ7, CORO1A, CORO2A, CORO2B, CORO6, COX6B2, COXFA4L3, CPA4, CPAMD8, CPLX1, CPLX2, CPM, CPNE5, CPQ, CPS1, CPSF7, CRACDL, CREB3L1, CREB3L2, CREB3L3, CREBBP, CREBRF, CREG2, CRISPLD1, CRISPLD2, CRTAC1, CRTC1, CSDC2, CSF2, CSF2RA, CSF3, CSPG5, CST1, CTPS1, CTSS, CXCL5, CXCL8, CXCR2, CXCR4, CXorf38, CXorf58, CYB5R2, CYBRD1, CYGB, CYP1A1, CYP20A1, CYP26A1, CYP2F1, CYP3A5, CYP4F2, CYS1, CYSRT1, DAAM1, DACT3, DAGLB, DAW1, DBF4B, DBP, DCDC2, DDAH1, DDC, DDIAS, DDX1, DDX39A, DEDD2, DENND2C, DEPDC1, DEPDC1B, DEPP1, DGAT2, DGKA, DGKG, DHFR, DHPS, DHRS13, DHRS9, DHX58, DIAPH3, DKC1, DKK3, DLG2, DLGAP5, DLL1, DLL4, DMC1, DMD, DMRTA1, DNA2, DNAH7, DNAJB5, DNAJC12, DNAJC15, DNAJC9, DNMT1, DOC2B, DOCK4, DOCK8, DOHH, DOK3, DPYSL3, DRAXIN, DRC1, DRC10, DRC8, DSCC1, DSE, DSEL, DTL, DTX1, DTYMK, DUS3L, DUSP4, DUT, E2F1, E2F2, E2F7, E2F8, EARS2, EBF4, EBI3, ECM1, EDN1, EDN2, EEIG1, EFCAB11, EFCC1, EFEMP1, EFEMP2, EFHB, EFHD1, EFNA3, EFNB1, EFNB3, EFR3B, EGLN2, EHD3, EIF3CL, EIF5, EIF5A, ELFN1, ELL2, ELMOD1, ELOVL2, ELOVL3, ELOVL4, EMB, EME1, EML2, EML5, EMP1, ENOSF1, ENPP4, EOMES, EPC2, EPHB3, EPOR, EPPK1, ERBB3, ERC2, ERCC6L, ERH, ESCO2, ESPL1, EVI5L, EXO1, EXOSC8, EXOSC9, EXPH5, EZH2, F11R, F5, FA2H, FADS2, FAIM, FAM111B, FAM117A, FAM131B, FAM171A2, FAM171B, FAM20A, FAM221A, FAM234B, FAM241A, FAM43A, FAM43B, FAM76B, FANCA, FANCB, FANCD2, FANCI, FAT3, FBN1, FBXL16, FBXL20, FBXO2, FBXO32, FBXO43, FBXO5, FBXW10, FCGBP, FEN1, FERRY3, FEZ1, FGA, FGB, FGD4, FGF13, FGF19, FGFBP1, FGG, FHIP1A, FHL1, FIGNL1, FILIP1, FIRRM, FKBP11, FKRP, FNDC11, FNDC4, FOSB, FOXD3, FOXL1, FOXL2, FOXM1, FOXN3, FOXO1, FOXO4, FRAT1, FRMD3, FRRS1L, FST, FSTL5, FUS, FUT1, FYN, G0S2, GABPB1, GABPB2, GABRB3, GABRD, GAD1, GALNT12, GALNT16, GALNT9, GALR2, GAR1, GAS2L3, GATA5, GATA6, GBP2, GBP3, GCLC, GCNT3, GCOM1, GDA, GDPD1, GDPD5, GEN1, GFI1, GFPT2, GINS1, GINS2, GINS3, GINS4, GIPR, GJA3, GJB2, GJB3, GK, GLIPR1, GLIPR2, GLRB, GM2A, GMDS, GMNN, GNB3, GNG13, GNG2, GNG3, GNRH1, GOLGA7B, GOLT1A, GPC2, GPC6, GPR153, GPR155, GPR162, GPR176, GPR35, GPR75, GPR87, GPRC5A, GREB1, GREM1, GRHL1, GRID2IP, GRIN2B, GRIN3B, GRIP1, GRIP2, GRK4, GRK5, GRM4, GRWD1, GSDMB, GTSE1, GUCY1A2, GUCY2D, H1-2, H2AC20, H2AX, H2AZ1, HAND1, HAP1, HAPLN2, HAPLN3, HASPIN, HAT1, HAUS5, HAUS7, HAVCR2, HBEGF, HBP1, HBQ1, HCAR2, HCAR3, HCN4, HDAC4, HDAC5, HDAC9, HECA, HEG1, HELLS, HELZ2, HERC3, HES2, HES7, HFE, HGD, HHIPL1, HIC1, HID1, HIGD1B, HIRIP3, HJURP, HK1, HK2, HLA-A, HLA-B, HLA-C, HLA-DMB, HLA-E, HLA-F, HLF, HMCN2, HMGB1, HMGB2, HMGN2, HMMR, HMX1, HNF1A, HNF4G, HNRNPA2B1, HNRNPAB, HNRNPH1, HNRNPL, HPCAL1, HPCAL4, HPDL, HRCT1, HRH1, HS3ST6, HSD11B1L, HSD17B14, HSPB8, HUNK, HYLS1, IBA57, ICAM1, ICAM2, ICAM5, ID2, ID4, IER5L, IFFO1, IFI16, IFI27, IFI44, IFI6, IFIH1, IFIT1, IFIT2, IFIT3, IFITM10, IGDCC4, IGFL2, IGSF8, IL10RA, IL17RE, IL1A, IL1B, IL31RA, IL33R, IL4I1, IL6, INCENP, INHA, INHBA, INSL3, INSL4, INSYN2A, INSYN2B, INTS9, IPO4, IQGAP2, IQGAP3, IRF7, IRX4, ISG15, ISM2, ITFG2, ITGA2, ITGA3, ITGA5, ITGAX, ITGB3BP, ITPKA, JAK3, JCAD, JMY, JPH1, KCNAB3, KCNC3, KCNH2, KCNJ11, KCNJ14, KCNJ16, KCNJ4, KCNK6, KCNMB4, KCNN3, KCNN4, KCNQ3, KCNQ5, KCNS3, KCTD15, KCTD19, KDM7A, KDM8, KEAP1, KHSRP, KIAA0513, KIAA1755, KIF11, KIF14, KIF15, KIF18A, KIF18B, KIF20A, KIF20B, KIF22, KIF23, KIF24, KIF2C, KIF4A, KIFC1, KIRREL2, KITLG, KLF10, KLF15, KLF9, KLHL24, KLHL29, KLHL30, KLHL35, KLRG2, KNDC1, KNL1, KNTC1, KPNA2, KPNA7, KPTN, KRT12, KRT15, KRT19, KRT20, KRT23, KRT32, KRT34, KRT4, KRTAP1-5, KRTAP2-3, KRTAP3-1, KRTAP4-4, L1CAM, LACC1, LAMB2, LAMB3, LAMC2, LANCL2, LAPTM5, LARGE1, LAYN, LBR, LCN2, LDAF1, LDHD, LFNG, LGALS3, LGALS3BP, LGI3, LHB, LHFPL4, LHX6, LHX8, LHX9, LIG1, LIMA1, LIN28B, LIPH, LIPT2, LMCD1, LMNB1, LMNB2, LMO2, LMO3, LMTK1, LOXL4, LPAR5, LPAR6, LPCAT2, LPXN, LRATD1, LRP1, LRRC10B, LRRC32, LRRC4B, LRRC56, LRRC73, LSAMP, LSM3, LTBP2, LUC7L2, LY6D, LYG2, LYNX1, LYNX1-SLURP2, LYPD3, LYPD6, LYST, LZTS3, MAD2L1, MAFA, MAGEB2, MAGEB6, MAGEC2, MAGOH, MAGOHB, MAMDC4, MAMSTR, MANBA, MANEA, MAOA, MAP10, MAP2, MAP7D2, MAPK8IP1, MAPRE3, MAPT, MARK4, MASP2, MAST1, MAST3, MAST4, MCM10, MCM2, MCM3, MCM4, MCM5, MCM6, MCM7, MEAK7, MED27, MEGF6, MELK, MEPCE, MESP2, METRNL, METTL1, METTL27, MFGE8, MGAT4A, MICAL1, MILR1, MIMS2, MINAR1, MISP3, MKI67, MLXIPL, MMAB, MMP1, MMP2, MMP24, MMP28, MMP7, MMP9, MN1, MND1, MNS1, MOXD1, MPHOSPH6, MPP3, MPV17L, MPZL3, MR1, MROH6, MROH8, MRPL1, MRPL48, MRPL51, MRPL54, MRTO4, MSLN, MSRA, MT2A, MTBP, MTERF4, MTFP1, MTFR2, MTSS1, MTURN, MTUS1, MUC3A, MUC5B, MXD1, MXD4, MYBL2, MYCBPAP, MYCL, MYH15, MYL5, MYLK2, MYO18B, MYOM3, MYORG, MYPN, MYZAP, NABP1, NALF1, NANOS1, NAP1L3, NAPRT, NASP, NAT16, NATD1, NBR1, NCAPD2, NCAPG, NCAPG2, NCAPH, NCAPH2, NCF1, NCKAP5, NCOA5, NDC80, NDRG4, NDUFA9, NEBL, NECTIN4, NEFL, NEIL3, NEK2, NELFCD, NEURL1, NEURL3, NFE2L3, NFKBIL1, NGEF, NGFR, NHSL2, NID1, NID2, NIM1K, NIPAL1, NIPAL3, NKX1-2, NKX2-3, NKX2-8, NKX3-1, NLGN4Y, NLRC5, NLRP1, NMNAT2, NMRK1, NNMT, NNT, NOP56, NOS1, NOS1AP, NOVA2, NOX5, NPAS1, NPHS1, NPL, NPNT, NPR1, NPTXR, NPY1R, NR1D1, NR4A1, NR5A2, NRBP2, NRDE2, NRF1, NRG2, NRIP3, NRTN, NRXN2, NRXN3, NSD2, NSG1, NSMF, NSUN7, NT5DC2, NTN1, NTN5, NTRK1, NTRK3, NTS, NTSR1, NUDT1, NUDT15, NUDT18, NUF2, NUP107, NUP35, NUSAP1, NXPH3, NYAP1, NYNRIN, OASL, OCEL1, ODC1, OIP5, OLR1, OPRL1, OR1J1, OR51B5, ORAI3, ORC1, ORC6, OSCAR, OSGIN1, OTOP2, OTUB2, OTULINL, OVOL3, OXTR, P3H2, PABIR3, PACSIN1, PAOX, PAQR8, PARD3B, PARP10, PARPBP, PAX6, PBDC1, PBK, PBX4, PBXIP1, PCDH1, PCDH7, PCDH9, PCDHA5, PCDHB6, PCED1B, PCF11, PCLAF, PCMTD1, PCSK1N, PCSK4, PCSK5, PDCD1LG2, PDE2A, PDE3A, PDE3B, PDE4D, PDE7B, PDP1, PDZD7, PELI2, PER3, PFAS, PGF, PGK1, PGM2L1, PGPEP1, PHETA1, PHEX, PHF19, PHLDB2, PHOSPHO1, PHYHIP, PHYHIPL, PID1, PIEZO2, PIF1, PIGW, PIGZ, PIK3C2B, PIK3IP1, PILRB, PIMREG, PINK1, PITPNC1, PITX3, PKMYT1, PLA2G7, PLAG1, PLAT, PLAUR, PLBD1, PLCD1, PLCXD2, PLD5, PLEK2, PLEKHG5, PLEKHO2, PLK1, PLK4, PLLP, PLSCR4, PLXNA2, PLXNA3, PLXNA4, PLXNB3, PMF1, PNMA8A, POC1A, PODXL, POLA1, POLD1, POLE, POLE2, POLQ, POLR1G, POLR3B, POP1, PORCN, POU2F3, POU3F1, POU5F1, PPARA, PPARGC1A, PPFIA4, PPIH, PPM1J, PPM1K, PPP1R16B, PPP1R3C, PPP2R5B, PRAF2, PRC1, PRDM5, PRDM8, PRIM1, PRIMA1, PRKCB, PRKCG, PRKD2, PRLR, PRMT1, PRODH2, PROSER2, PRPF3, PRPH, PRR11, PRR15, PRR20G, PRR22, PRR36, PRRT2, PRRT4, PRSS3, PRSS56, PRTFDC1, PRTN3, PRX, PSG4, PSMC3IP, PSRC1, PTAFR, PTGER2, PTGES, PTGIR, PTK2B, PTK6, PTPRD, PTPRG, PTPRH, PTPRR, PTPRU, PTTG1, PTX3, PURG, PXDN, PYCARD, PYROXD1, QPRT, QSOX1, QTMAN, RAB11FIP4, RAB26, RAB27B, RAB29, RAB30, RAB31, RAB37, RAB3A, RAB3B, RAB3D, RAB6B, RAC2, RACGAP1, RAD51AP1, RAD54L, RADX, RAE1, RAET1E, RAET1G, RAET1L, RALGPS2, RANBP1, RAPGEF3, RASAL1, RASGEF1A, RASGRP2, RASSF10, RASSF4, RAVER1, RBL1, RBM14, RBMX, RECQL4, REEP2, REEP6, REPS2, RERG, RET, RFC2, RFC3, RFC4, RFC5, RGL3, RGPD5, RGPD6, RGS16, RGS9, RGS9BP, RHOD, RIGI, RIPK1, RNASET2, RND1, RND2, RNF122, RNF125, RNF128, RNF144B, RNF152, RNF19B, RNF212, RNF43, ROBO1, RPL22L1, RPL39L, RRAD, RRAGD, RRM1, RRM2, RRP1, RRP15, RSPH3, RTKN2, RTL5, RTN2, RTN4RL1, RTN4RL2, S100P, S1PR3, SAA1, SAA2, SACK1D, SAGE1, SAMD10, SAMD11, SAMD14, SAMD5, SAMD9, SAMD9L, SAPCD2, SASS6, SAT1, SAXO5, SAYSD1, SBK1, SBSN, SCD5, SCFD2, SCGB2B2, SCHIP1, SCN1B, SDK1, SELENBP1, SEMA3F, SEMA4A, SEMA7A, SERINC2, SERINC5, SERPINB1, SERPINB7, SERPINE1, SERPINE2, SETMAR, SF1, SFPQ, SFR1, SFRP1, SGCD, SGK1, SGO1, SGO2, SGPP2, SH2D1B, SH2D3C, SH3BGRL2, SH3BP2, SH3PXD2A, SH3RF3, SHANK1, SHC2, SHCBP1, SHF, SHFL, SHISA4, SHISA8, SHOX2, SHROOM2, SIAE, SIK1, SIPA1, SIRPB2, SIRT4, SIVA1, SIX4, SKA1, SKA2, SKA3, SKIDA1, SLAMF7, SLC16A2, SLC16A3, SLC16A4, SLC16A6, SLC16A9, SLC17A3, SLC17A5, SLC17A7, SLC1A1, SLC22A1, SLC22A17, SLC22A3, SLC22A31, SLC23A1, SLC25A13, SLC25A21, SLC25A27, SLC27A1, SLC2A12, SLC2A3, SLC2A4, SLC33A2, SLC35E4, SLC39A8, SLC40A1, SLC45A4, SLC46A3, SLC4A11, SLC4A2, SLC4A9, SLC52A3, SLC5A5, SLC6A12, SLC6A8, SLC7A11, SLC7A7, SLC8A2, SLC8B1, SLC9A3, SLC9A7, SLCO5A1, SLFN5, SLITRK5, SMC1A, SMC2, SMC4, SMIM10L2A, SMIM10L2B, SMIM14, SMIM29, SMPD1, SMTNL1, SMTNL2, SNAI1, SNAI2, SNAI3, SNPH, SNRNP25, SNRNP70, SNRPD1, SNRPE, SOCS1, SOD2, SORCS2, SOWAHD, SOX15, SOX2, SOX8, SP100, SP110, SPAG4, SPAG5, SPANXB1, SPANXC, SPARC, SPATA17, SPATA18, SPC24, SPC25, SPDYE3, SPEG, SPHK1, SPINT1, SPNS1, SPOCD1, SPRED3, SPRY3, SRCIN1, SRGAP3, SRPX, SRRT, SRSF1, SRSF2, SRSF3, SRSF6, SRSF7, SSRP1, ST6GAL1, ST6GAL2, ST6GALNAC4, STAG1, STAT2, STC1, STIL, STING1, STMN1, STN1, SULF2, SULT1C2, SULT2B1, SUSD4, SUSD6, SUV39H1, SVEP1, SYNDIG1, SYNE2, SYNE3, SYNGR3, SYP, SYT1, SYT13, SYTL2, TACC3, TAF11L11, TAF11L12, TAF9B, TBC1D2, TBX6, TC2N, TCAF2, TCEAL3, TCEAL8, TCF19, TCHH, TCHP, TCN1, TCOF1, TCP11L2, TDG, TELO2, TENM3, TENT5C, TERT, TET3, TFF1, TGFA, TGM1, TGM2, THEMIS2, THRB, THSD7A, TICRR, TIMCC, TIMELESS, TIMP2, TIMP3, TINCR, TIPARP, TIPE3, TIPIN, TK1, TLCD2, TLR3, TM4SF20, TM4SF4, TM7SF2, TMC8, TMCC3, TMEM102, TMEM130, TMEM139, TMEM150A, TMEM151A, TMEM158, TMEM171, TMEM184A, TMEM221, TMEM229B, TMEM255A, TMEM255B, TMEM38A, TMEM40, TMEM52, TMEM59L, TMEM63B, TMEM63C, TMEM74B, TMEM86A, TMEM86B, TMEM8B, TMEM92, TMEM98, TMOD1, TMPO, TMPRSS7, TNFAIP6, TNFRSF13C, TNFRSF1B, TNFRSF25, TNFRSF9, TNS4, TOE1, TONSL, TOP2A, TOX2, TOX3, TP53, TP53INP1, TP53INP2, TP53TG3, TP53TG3D, TPBG, TPPP, TPPP3, TPRG1L, TPX2, TRA2A, TRA2B, TRABD2A, TRAIP, TRANK1, TRIM22, TRIM54, TRIM59, TRIM62, TRIM67, TRIP13, TRMO, TRMT61A, TRO, TROAP, TRPA1, TRPC6, TRPV2, TSC22D1, TSPAN1, TSPAN10, TSPAN18, TSPAN2, TSPAN5, TSPAN7, TTC39B, TTK, TTYH2, TUBA1A, TUBA1B, TUBB4B, TXNIP, TYMS, U2AF1, U2AF2, UBE2C, UBE2H, UBE2L6, UBE2QL1, UBE2S, UBE2T, UBTF, UCP3, UFSP1, UGT1A9, UHRF1, ULBP2, UNC5B, UNG, USH1C, USH1G, USP1, USP20, UTF1, UTP20, VANGL2, VAT1, VDR, VIL1, VIPR1, VMAC, VNN1, VPREB3, VRK1, VSTM2L, WDHD1, WDR4, WDR43, WDR62, WDR76, WHRN, WIPF3, WIPI1, WNT11, WNT4, WNT9A, WWOX, WWP2, XAGE1A, XDH, XG, XRCC2, XRCC3, XYLT1, YJEFN3, YJU2, YPEL1, YPEL2, YPEL3, ZBTB1, ZBTB12, ZBTB2, ZBTB42, ZC4H2, ZCCHC18, ZCCHC24, ZDHHC11B, ZDHHC22, ZFHX2, ZFP92, ZFX, ZFY, ZFYVE1, ZHX3, ZMIZ2, ZNF124, ZNF160, ZNF180, ZNF22, ZNF235, ZNF277, ZNF284, ZNF367, ZNF420, ZNF467, ZNF511, ZNF544, ZNF568, ZNF585A, ZNF585B, ZNF649, ZNF697, ZNF717, ZNF718, ZNF738, ZNF76, ZNF774, ZNF784, ZNF829, ZNF841, ZNF843, ZNF850, ZNF880, ZNF91, ZNRF3, ZSCAN18, ZWILCH, ZWINT
